Source: Rummagene, which extracts columns of genes from supplementary tables. Genes are given as human symbols even where the study used another organism, and not in the table's order.

Genes (21): CGA, CHRNB3, CHST13, CLSTN2, DCTD, ELOVL7, FAM229B, FEZ1, FZD7, GDNF, HOXB13, LDB2, LRATD1, LSM2, NLGN1, OTUD3, PAXIP1, PODNL1, TTC13, UCHL5, VPS26C
Column: 41540_2019_90_MOESM4_ESM.xlsx-BRCA_GeneSets-Unnamed_344
Caption: of the data, the clusters of co-expression (subsequently referred to as modules, Supplemental Table **2**)  Supplemental Table 2

Genes (19): CGN, CHRNB4, CIDEB, DCTN4, DSTN, EMB, ETV7, FAP, FGF1, GABBR2, GET4, HPCAL1, IFT38, LEP, LSM7, NMNAT2, OXSR1, POFUT1, UFC1
Column: 41540_2019_90_MOESM4_ESM.xlsx-BRCA_GeneSets-Unnamed_345
Caption: of the data, the clusters of co-expression (subsequently referred to as modules, Supplemental Table **2**)  Supplemental Table 2

Genes (22): CGNL1, CHRNE, CLC, CMTM8, DCUN1D1, DTD2, EMILIN2, EVI2A, FAT3, FGF18, FOLH1, GABRE, HPDL, LEPR, LURAP1, NNAT, PARP6, PCDH11Y, POGZ, SNRNP70, UAP1, URB2
Column: 41540_2019_90_MOESM4_ESM.xlsx-BRCA_GeneSets-Unnamed_346
Caption: of the data, the clusters of co-expression (subsequently referred to as modules, Supplemental Table **2**)  Supplemental Table 2

Genes (23): CHAD, CHST4, CLCA1, CMYA5, DCUN1D4, DUSP11, EMP3, EVI2B, FAM107A, FBLIM1, FGFR1, GABRP, GIPC1, HPRT1, LEPROT, LY6G6D, NOS3, PBRM1, PCDHB9, POLR1B, SNRNP200, UBAP2L, USF1
Column: 41540_2019_90_MOESM4_ESM.xlsx-BRCA_GeneSets-Unnamed_347
Caption: of the data, the clusters of co-expression (subsequently referred to as modules, Supplemental Table **2**)  Supplemental Table 2

Genes (20): CHADL, CNDP2, DDAH1, DYNC1LI1, EOMES, EXOC3L4, FBLN1, FHL2, FOXJ2, GAL, GIT1, HR, HYCC1, LGALS12, LYRM4, NOTCH4, POLR2J3, SON, UBE2Q1, USP21
Column: 41540_2019_90_MOESM4_ESM.xlsx-BRCA_GeneSets-Unnamed_348
Caption: of the data, the clusters of co-expression (subsequently referred to as modules, Supplemental Table **2**)  Supplemental Table 2

Genes (19): CHCHD5, CLCC1, CNGA3, DDX18, DYNC2LI1, EPB41L3, F5, FAM133A, FBLN2, FHL3, FOXM1, GALNT18, GJA3, LGI4, PCDHA3, PLAAT1, SP1, UBQLN4, VAMP4
Column: 41540_2019_90_MOESM4_ESM.xlsx-BRCA_GeneSets-Unnamed_349
Caption: of the data, the clusters of co-expression (subsequently referred to as modules, Supplemental Table **2**)  Supplemental Table 2

Genes (20): CHIC1, CHST13, CLCN1, CNNM3, DDX20, DYNLL1, FAM135A, FBLN5, FHOD3, GAREM1, GLO1, HSPA14, LHFPL6, MAD2L1BP, NPR1, PCDHGA10, PCNX2, SPEN, UCHL5, VPS45
Column: 41540_2019_90_MOESM4_ESM.xlsx-BRCA_GeneSets-Unnamed_350
Caption: of the data, the clusters of co-expression (subsequently referred to as modules, Supplemental Table **2**)  Supplemental Table 2

Genes (22): CHPT1, CIDEB, CLCNKA, CNNM4, DDX21, DYNLT3, EPHB2, FAM171A1, FBLN7, FIBIN, FREM2, GATA6, GNA11, HTATIP2, LHX6, MAFK, NR5A2, PCF11, PDE12, POU1F1, UFC1, VPS72
Column: 41540_2019_90_MOESM4_ESM.xlsx-BRCA_GeneSets-Unnamed_351
Caption: of the data, the clusters of co-expression (subsequently referred to as modules, Supplemental Table **2**)  Supplemental Table 2

Genes (24): CHRD, CLC, CLCNKB, CNST, DDX46, DYRK1A, ENTREP1, EPSTI1, FAM78A, FBN1, FILIP1L, FTCDNL1, GCNT2, GNA12, HYLS1, LIFR, MAGEF1, NRIP2, PCMTD2, PDHB, PPP6R2, SRRM1, URB2, WDR26
Column: 41540_2019_90_MOESM4_ESM.xlsx-BRCA_GeneSets-Unnamed_352
Caption: of the data, the clusters of co-expression (subsequently referred to as modules, Supplemental Table **2**)  Supplemental Table 2

Genes (18): CHRNA6, CLCA1, CLDN2, CNTNAP2, ERAP1, FBN2, FKBP1B, FUT9, GCNT3, GNL1, IARS1, MAP1S, NIBAN3, NRN1, PDCD7, SRSF4, USF1, XPR1
Column: 41540_2019_90_MOESM4_ESM.xlsx-BRCA_GeneSets-Unnamed_353
Caption: of the data, the clusters of co-expression (subsequently referred to as modules, Supplemental Table **2**)  Supplemental Table 2

Genes (21): CHRND, CLDN9, COBL, DDX50, ERAP2, FAM209B, FAT1, FBXL13, FKBP7, FXN, GFOD1, GORASP2, IDH1, MAP2K2, NRXN2, PDP2, PER3, PRR11, SRSF5, USP21, YOD1
Column: 41540_2019_90_MOESM4_ESM.xlsx-BRCA_GeneSets-Unnamed_354
Caption: of the data, the clusters of co-expression (subsequently referred to as modules, Supplemental Table **2**)  Supplemental Table 2

Genes (19): CHST8, CLCC1, CLDN10, COBLL1, DEK, ECD, ERMN, FAT2, FBXL22, FKBP9, G2E3, GJB3, GP9, IDI1, MAPK8IP1, NTRK2, PFKFB4, SRSF6, VAMP4
Column: 41540_2019_90_MOESM4_ESM.xlsx-BRCA_GeneSets-Unnamed_355
Caption: of the data, the clusters of co-expression (subsequently referred to as modules, Supplemental Table **2**)  Supplemental Table 2

Genes (22): CHST10, CLCN1, CLDN15, COL4A5, DENND4A, EDEM1, ERP44, FASLG, FBN3, FBXO10, FKBP14, G6PD, GJB5, GPANK1, LIPE, MAPK13, OGN, PDZD2, PGGHG, STK11IP, VPS45, ZBTB18
Column: 41540_2019_90_MOESM4_ESM.xlsx-BRCA_GeneSets-Unnamed_356
Caption: of the data, the clusters of co-expression (subsequently referred to as modules, Supplemental Table **2**)  Supplemental Table 2

Genes (22): CIB1, CLCNKA, CLDN16, COL4A6, DENND5B, EDRF1, FBXO32, FBXW10, FBXW7, FLNA, GABPB1, GJB6, GPATCH3, IFRD1, LMO2, OR51E1, PECR, PHACTR4, PTER, SUGP2, VPS72, ZBTB41
Column: 41540_2019_90_MOESM4_ESM.xlsx-BRCA_GeneSets-Unnamed_357
Caption: of the data, the clusters of co-expression (subsequently referred to as modules, Supplemental Table **2**)  Supplemental Table 2

Genes (23): CIB3, CLCNKB, CLDN17, COL28A1, DENR, EEA1, ETV7, FCAMR, FCGRT, FDCSP, FLNC, GALNT14, GLIPR2, GPKOW, IL13, MARK4, PALMD, PGF, PHC1, RAB12, SUN1, WDR26, ZNF124
Column: 41540_2019_90_MOESM4_ESM.xlsx-BRCA_GeneSets-Unnamed_358
Caption: of the data, the clusters of co-expression (subsequently referred to as modules, Supplemental Table **2**)  Supplemental Table 2

Genes (21): CISH, CLDN18, CLDN2, COMMD3, DERA, EEF1AKMT2, EVI2A, FCER1G, FERMT1, FERMT2, GALT, GLYATL2, GPN2, IL20RB, MAST2, PAQR7, PHF1, RAB14, SYNE2, XPR1, ZNF496
Column: 41540_2019_90_MOESM4_ESM.xlsx-BRCA_GeneSets-Unnamed_359
Caption: of the data, the clusters of co-expression (subsequently referred to as modules, Supplemental Table **2**)  Supplemental Table 2

Genes (21): CITED1, CLDN9, CLEC1B, DET1, EFCAB7, EVI2B, FCER2, FEZ1, FGB, FMO3, GAPDH, GNAI1, GPR37L1, IL26, MAST3, PCDH9, PHC3, PHF2, RAB40A, SZT2, YOD1
Column: 41540_2019_90_MOESM4_ESM.xlsx-BRCA_GeneSets-Unnamed_360
Caption: of the data, the clusters of co-expression (subsequently referred to as modules, Supplemental Table **2**)  Supplemental Table 2

Genes (20): CLDN10, CLEC4E, COPS9, DGKH, EFL1, EXOC3L4, FCGR1A, FEZ2, FGF2, FMOD, GPAT3, GPR108, IL37, MBD3, PCDH12, PHF7, PKD1, RABGAP1, TARBP1, ZNF672
Column: 41540_2019_90_MOESM4_ESM.xlsx-BRCA_GeneSets-Unnamed_361
Caption: of the data, the clusters of co-expression (subsequently referred to as modules, Supplemental Table **2**)  Supplemental Table 2

Genes (20): CLBA1, CLDN15, CLEC4M, COQ4, DHX9, EHHADH, F5, FGF1, FN1, GAR1, GPM6B, GPR137, IMPA2, MBOAT7, PCDH17, PHF21A, RAD52, TARDBP, ZBTB18, ZNF678
Column: 41540_2019_90_MOESM4_ESM.xlsx-BRCA_GeneSets-Unnamed_362
Caption: of the data, the clusters of co-expression (subsequently referred to as modules, Supplemental Table **2**)  Supplemental Table 2

Genes (18): CLDN16, CNDP1, CORO2A, DHX15, EID1, FGF11, FGF18, FNDC1, GPR63, GPX4, INCENP, MCOLN1, PCDH18, PHYKPL, PLGLB1, TBC1D3H, ZBTB41, ZNF687
Column: 41540_2019_90_MOESM4_ESM.xlsx-BRCA_GeneSets-Unnamed_363
Caption: of the data, the clusters of co-expression (subsequently referred to as modules, Supplemental Table **2**)  Supplemental Table 2

Genes (21): CLDN17, CLEC3A, CNGB3, COX6C, DHX29, EIF1AX, FAM20A, FCGR2A, FGFBP1, FGFR1, FNDC4, GART, GPR87, GRAMD1A, ING4, MDK, PCK1, PIDD1, RASA2, TBC1D5, ZNF124
Column: 41540_2019_90_MOESM4_ESM.xlsx-BRCA_GeneSets-Unnamed_364
Caption: of the data, the clusters of co-expression (subsequently referred to as modules, Supplemental Table **2**)  Supplemental Table 2

Genes (21): CLDN18, CLGN, CNKSR2, CPA6, DHX36, EIF1B, FCGR2B, FGFBP2, FHL2, FNDC5, FYRD1, GAS2L3, GPR157, GRK6, INSIG1, LPAR4, MEA1, PCOLCE2, PIK3C2B, RAX2, ZNF496
Column: 41540_2019_90_MOESM4_ESM.xlsx-BRCA_GeneSets-Unnamed_365
Caption: of the data, the clusters of co-expression (subsequently referred to as modules, Supplemental Table **2**)  Supplemental Table 2

Genes (20): CLEC1B, CLHC1, CNMD, CPB1, DIABLO, EIF2AK3, FAM78A, FCGR2C, FGG, FHL3, FNIP2, GCFC2, GPRC5B, GRM8, IPMK, LPCAT2, MED12, PDE1A, RBM3, TCF21
Column: 41540_2019_90_MOESM4_ESM.xlsx-BRCA_GeneSets-Unnamed_366
Caption: of the data, the clusters of co-expression (subsequently referred to as modules, Supplemental Table **2**)  Supplemental Table 2

Genes (20): CLEC4E, CLIC6, CNNM1, CPEB2, DIMT1, EIF2B1, FCGR3A, FHOD3, FIGN, FOSL2, GCN1, GPX7, GRWD1, LPL, MED16, NIBAN3, PDE1B, RC3H2, TEF, ZNF672
Column: 41540_2019_90_MOESM4_ESM.xlsx-BRCA_GeneSets-Unnamed_367
Caption: of the data, the clusters of co-expression (subsequently referred to as modules, Supplemental Table **2**)  Supplemental Table 2

Genes (20): CLEC4M, CLOCK, CNPY4, CPLX1, EIF3A, FAM209B, FCGR3B, FIBIN, FOXF2, GCNT1, GRAMD2A, GSK3B, IQGAP3, LRRC2, MED20, PDE2A, PLA2G4B, REL, THBS3, ZNF678
Column: 41540_2019_90_MOESM4_ESM.xlsx-BRCA_GeneSets-Unnamed_368
Caption: of the data, the clusters of co-expression (subsequently referred to as modules, Supplemental Table **2**)  Supplemental Table 2

Genes (18): CLSTN2, CNDP1, CNR1, CRABP2, DMXL1, EIF3J, FCHO1, FILIP1L, FMNL2, FOXO1, GRB10, GTF2F1, ITFG2, LRRC70, PLA2G6, RFX4, TLE2, ZNF687
Column: 41540_2019_90_MOESM4_ESM.xlsx-BRCA_GeneSets-Unnamed_369
Caption: of the data, the clusters of co-expression (subsequently referred to as modules, Supplemental Table **2**)  Supplemental Table 2

Genes (21): CNGB3, CNR2, CRACR2A, DNAJB9, EIF4E3, FASLG, FCHSD1, FKBP1B, FMO2, FOXP1, GDF2, GRHL1, GTF2H4, IFT38, ITGB1BP2, LRRN3, MED26, PDE7B, PLCD1, RGPD2, TMEM63A
Column: 41540_2019_90_MOESM4_ESM.xlsx-BRCA_GeneSets-Unnamed_370
Caption: of the data, the clusters of co-expression (subsequently referred to as modules, Supplemental Table **2**)  Supplemental Table 2

Genes (21): CCNP, CMTM8, CNKSR2, CRAT, DNAJB11, EIF4G2, FBXO6, FCHSD2, FKBP7, FNDC3B, FOXQ1, GDI2, GSDMC, GTPBP2, IVNS1ABP, LRRN4CL, MED29, PDGFD, PLCH2, RHOH, TMEM91
Column: 41540_2019_90_MOESM4_ESM.xlsx-BRCA_GeneSets-Unnamed_371
Caption: of the data, the clusters of co-expression (subsequently referred to as modules, Supplemental Table **2**)  Supplemental Table 2

Genes (20): CMYA5, CNMD, CNTF, CREB3L1, DNAJB14, ELL3, FBXW10, FCMR, FKBP9, FOXC1, FRMD6, GEN1, GSPT2, GYS1, JPT1, LTC4S, MEX3D, PDK4, PLEK2, RICTOR
Column: 41540_2019_90_MOESM4_ESM.xlsx-BRCA_GeneSets-Unnamed_372
Caption: of the data, the clusters of co-expression (subsequently referred to as modules, Supplemental Table **2**)  Supplemental Table 2

Genes (18): CNDP2, CNNM1, CNTN2, CREB3L4, DNAJC3, ELMOD2, FCAMR, FCN1, FKBP14, FST, GFRA3, GSTP1, HADHA, KCNG3, LVRN, MFSD12, PLEKHA7, RIOK3
Column: 41540_2019_90_MOESM4_ESM.xlsx-BRCA_GeneSets-Unnamed_373
Caption: of the data, the clusters of co-expression (subsequently referred to as modules, Supplemental Table **2**)  Supplemental Table 2

Genes (21): CNGA3, CNPY4, CNTN5, CRIP2, DNAJC10, EMC4, FCER1G, FCN3, FLNA, FOXI1, FSTL1, GGACT, HAUS7, KCNK12, LZTS1, MGAT4B, PEAR1, PODNL1, QTMAN, RNPC3, TNK2
Column: 41540_2019_90_MOESM4_ESM.xlsx-BRCA_GeneSets-Unnamed_374
Caption: of the data, the clusters of co-expression (subsequently referred to as modules, Supplemental Table **2**)  Supplemental Table 2

Genes (21): CNNM3, CNOT12, CNR1, CNTN6, CRISP2, DNAJC13, EMC7, FCER2, FCRL1, FLNC, FOXL1, FSTL3, GGH, GTF3C2, HCFC1, KDM1B, MAF, PEG10, PLXNB1, POFUT1, RPAP2
Column: 41540_2019_90_MOESM4_ESM.xlsx-BRCA_GeneSets-Unnamed_375
Caption: of the data, the clusters of co-expression (subsequently referred to as modules, Supplemental Table **2**)  Supplemental Table 2

Genes (20): CNNM4, CNR2, CNTNAP1, CRISP3, DNAJC17, ENTPD7, FCGR1A, FCRL2, FRMD3, GINS1, HCN2, KHK, MACROH2A2, MAOA, MID1IP1, PELI2, PNPLA7, POFUT4, POGZ, TNRC6A
Column: 41540_2019_90_MOESM4_ESM.xlsx-BRCA_GeneSets-Unnamed_376
Caption: of the data, the clusters of co-expression (subsequently referred to as modules, Supplemental Table **2**)  Supplemental Table 2

Genes (16): CCNP, CNST, DNAJC19, FCRL3, FMO3, FRMD4A, FZD1, GINS2, HDAC1, KIAA0319, MAP1B, MIDN, PENK, POGLUT1, POLR1B, TNS2
Column: 41540_2019_90_MOESM4_ESM.xlsx-BRCA_GeneSets-Unnamed_377
Caption: of the data, the clusters of co-expression (subsequently referred to as modules, Supplemental Table **2**)  Supplemental Table 2

Genes (18): CNTD1, CNTF, CNTNAP4, DNAJC24, EPC2, FCRL4, FMOD, FRMD5, FZD2, GINS3, HACD1, HECTD3, KIAA1549, MAP1LC3C, MIER2, PGM5, POLR2J3, POMGNT2
Column: 41540_2019_90_MOESM4_ESM.xlsx-BRCA_GeneSets-Unnamed_378
Caption: of the data, the clusters of co-expression (subsequently referred to as modules, Supplemental Table **2**)  Supplemental Table 2

Genes (18): CNTN2, CNTNAP2, COL9A1, CROT, DNAJC28, EPHX4, FCGR2A, FCRLA, FN1, FRMD8, FZD10, GINS4, HAPLN3, HES4, KIAA1586, MAP3K7CL, POU2F1, SCAF11
Column: 41540_2019_90_MOESM4_ESM.xlsx-BRCA_GeneSets-Unnamed_379
Caption: of the data, the clusters of co-expression (subsequently referred to as modules, Supplemental Table **2**)  Supplemental Table 2

Genes (16): CNTN5, COBL, COL11A2, DNM1L, EPS15, FCGR2B, FERMT3, FNDC1, FSCN1, GLDC, HAS3, MATN2, PHYHIP, PPP2R2D, SANBR, TPCN1
Column: 41540_2019_90_MOESM4_ESM.xlsx-BRCA_GeneSets-Unnamed_380
Caption: of the data, the clusters of co-expression (subsequently referred to as modules, Supplemental Table **2**)  Supplemental Table 2

Genes (21): CNTN6, COBLL1, COL19A1, CSAD, DNTTIP2, ERBIN, FCGR2C, FES, FNDC4, FTHL17, GABARAPL1, GMCL1, HBEGF, HIP1R, KIF1A, MB21D2, PI16, POU1F1, PPP4R2, SECISBP2, TRPV1
Column: 41540_2019_90_MOESM4_ESM.xlsx-BRCA_GeneSets-Unnamed_381
Caption: of the data, the clusters of co-expression (subsequently referred to as modules, Supplemental Table **2**)  Supplemental Table 2

Genes (17): CNTNAP1, COL4A5, CSRNP2, DOCK1, ERCC3, FCGR3A, FFAR4, FNDC5, FUT3, GMDS, H2AC4, KIF2C, MBNL1, PID1, PPP1R9A, SEMA3E, TSC1
Column: 41540_2019_90_MOESM4_ESM.xlsx-BRCA_GeneSets-Unnamed_382
Caption: of the data, the clusters of co-expression (subsequently referred to as modules, Supplemental Table **2**)  Supplemental Table 2

Genes (19): COL4A6, COLEC10, CST6, DPH3, ERCC8, FCGR3B, FGD2, FNIP2, FUT4, GABRB2, GMEB1, HDAC4, HLCS, KIF3C, PIP4P2, PPP6R2, PRDM2, SESTD1, TSPYL2
Column: 41540_2019_90_MOESM4_ESM.xlsx-BRCA_GeneSets-Unnamed_383
Caption: of the data, the clusters of co-expression (subsequently referred to as modules, Supplemental Table **2**)  Supplemental Table 2

Genes (18): CNTNAP4, COL28A1, COX6A2, CST9, DPH6, ERGIC2, FCHO1, FGL2, FOSL2, FXYD6, GADD45A, GMNN, HEBP2, KIF4A, MCTP1, PRKCD, SF3B1, TTC3
Column: 41540_2019_90_MOESM4_ESM.xlsx-BRCA_GeneSets-Unnamed_384
Caption: of the data, the clusters of co-expression (subsequently referred to as modules, Supplemental Table **2**)  Supplemental Table 2

Genes (20): COL9A1, COMMD3, COX6B2, CST9L, DPP8, ERLEC1, FCHSD1, FGR, FOXF2, FZD5, GADD45B, GMPPA, HECA, HMGN2, KIF11, MDFIC, PJA1, PRR11, SH2B2, TTC17
Column: 41540_2019_90_MOESM4_ESM.xlsx-BRCA_GeneSets-Unnamed_385
Caption: of the data, the clusters of co-expression (subsequently referred to as modules, Supplemental Table **2**)  Supplemental Table 2

Genes (18): COL11A2, COX7B2, CSTL1, DPY19L3, ERLIN1, FCHSD2, FOXO1, FZD7, GALNT1, GMPS, HEY2, HNRNPAB, KIF14, MECOM, MLLT1, PKD1L2, SLC14A1, TUBGCP2
Column: 41540_2019_90_MOESM4_ESM.xlsx-BRCA_GeneSets-Unnamed_386
Caption: of the data, the clusters of co-expression (subsequently referred to as modules, Supplemental Table **2**)  Supplemental Table 2

Genes (19): COL19A1, COPS9, COX10, CTBP1, DPY30, ESM1, FCMR, FOXP1, FZD8, GALNT5, GNAS, HNRNPUL1, KIF15, MEDAG, MMS19, PKDCC, PRRC2C, SLC17A2, UBQLNL
Column: 41540_2019_90_MOESM4_ESM.xlsx-BRCA_GeneSets-Unnamed_387
Caption: of the data, the clusters of co-expression (subsequently referred to as modules, Supplemental Table **2**)  Supplemental Table 2

Genes (18): COQ4, CPA1, CTC1, DR1, ETAA1, FCN1, FOXQ1, GABBR2, GALNT10, GNB1L, H1-1, KIF18A, MEF2C, MOGS, PLA2G2A, PTPN18, SLC22A3, UBR4
Column: 41540_2019_90_MOESM4_ESM.xlsx-BRCA_GeneSets-Unnamed_388
Caption: of the data, the clusters of co-expression (subsequently referred to as modules, Supplemental Table **2**)  Supplemental Table 2

Genes (21): COLEC10, CORO2A, CPA2, CTDSPL, DRAM2, ETF1, FCN3, FLT3LG, FRMD6, GABRE, GNL2, HIVEP2, HPS1, KIF18B, MEOX1, MOV10, PLAC9, PTER, PUM1, SLC25A36, UIMC1
Column: 41540_2019_90_MOESM4_ESM.xlsx-BRCA_GeneSets-Unnamed_389
Caption: of the data, the clusters of co-expression (subsequently referred to as modules, Supplemental Table **2**)  Supplemental Table 2

Genes (19): COX6A2, COX6C, CPA4, CTNND2, ETFA, FCRL1, FLVCR2, FST, GABRP, HORMAD1, HPS6, KIF20A, MEOX2, MPND, PLCXD3, RAB12, SLC26A1, ULK3, VPS26C
Column: 41540_2019_90_MOESM4_ESM.xlsx-BRCA_GeneSets-Unnamed_390
Caption: of the data, the clusters of co-expression (subsequently referred to as modules, Supplemental Table **2**)  Supplemental Table 2

Genes (21): COX15, COX6B2, CPB2, CTSF, DSTN, ETNK1, FCRL2, FMN2, FSTL1, GAL, GAREM2, GPATCH11, HRCT1, HS6ST1, KIF20B, MEST, MPZ, PLEKHH2, PWWP2B, RAB14, SLC35E1
Column: 41540_2019_90_MOESM4_ESM.xlsx-BRCA_GeneSets-Unnamed_391
Caption: of the data, the clusters of co-expression (subsequently referred to as modules, Supplemental Table **2**)  Supplemental Table 2

Genes (22): COX7B2, CPA6, CPLX3, CTXN1, DTD2, EVI5, FCRL3, FMNL1, FSTL3, GALNT13, GAS1, GPI, HS3ST4, HSD17B10, KIF21A, MRM2, PLIN1, PXK, RAB40A, SLC35E2B, TMT1A, USP20
Column: 41540_2019_90_MOESM4_ESM.xlsx-BRCA_GeneSets-Unnamed_392
Caption: of the data, the clusters of co-expression (subsequently referred to as modules, Supplemental Table **2**)  Supplemental Table 2

Genes (22): COX10, CPB1, CPN1, CUEDC1, DUSP11, FAF2, FCRL4, FMNL3, GALNT18, GAS6, GPR3, HS6ST2, HSP90AB1, KIF23, MFAP4, MRPL2, PLIN4, POFUT4, QRICH1, RABGAP1, SLX4IP, USP24
Column: 41540_2019_90_MOESM4_ESM.xlsx-BRCA_GeneSets-Unnamed_393
Caption: of the data, the clusters of co-expression (subsequently referred to as modules, Supplemental Table **2**)  Supplemental Table 2

Genes (20): CPA1, CPEB2, CPN2, CXXC4, DYNC1LI1, FAIM, FCRLA, FNBP1, FZD1, GAREM1, GAS7, GPR19, HSD17B2, KIF24, MGARP, MRPL4, PLPP1, RAB2B, RAD52, USP47
Column: 41540_2019_90_MOESM4_ESM.xlsx-BRCA_GeneSets-Unnamed_394
Caption: of the data, the clusters of co-expression (subsequently referred to as modules, Supplemental Table **2**)  Supplemental Table 2

Genes (18): CPA2, CPLX1, CPNE4, CXXC5, DYNC2LI1, FAM8A1, FERMT3, FOLR2, FZD2, GFPT2, GPR37, HSPB2, KIFC1, MGLL, MRPL11, PLPP3, RAB24, USP48
Column: 41540_2019_90_MOESM4_ESM.xlsx-BRCA_GeneSets-Unnamed_395
Caption: of the data, the clusters of co-expression (subsequently referred to as modules, Supplemental Table **2**)  Supplemental Table 2

Genes (19): CPA4, CPNE6, CRABP2, DYNLL1, EOLA1, FAM13B, FES, FOXN2, FZD10, GATA6, GGT5, GPR158, HSPBP1, KIN, MRPL14, PLPPR4, RAD54L2, RASA2, VAMP1
Column: 41540_2019_90_MOESM4_ESM.xlsx-BRCA_GeneSets-Unnamed_396
Caption: of the data, the clusters of co-expression (subsequently referred to as modules, Supplemental Table **2**)  Supplemental Table 2

Genes (19): CPB2, CPNE7, CRACR2A, DYNLT3, FFAR4, FOXP3, GCNT2, GJA1, GPR180, ID4, KLHL7, MLXIPL, MRPL21, PLSCR4, RALGDS, RAX2, SHLD2, SMCR8, VILL
Column: 41540_2019_90_MOESM4_ESM.xlsx-BRCA_GeneSets-Unnamed_397
Caption: of the data, the clusters of co-expression (subsequently referred to as modules, Supplemental Table **2**)  Supplemental Table 2

Genes (22): CPLX3, CPS1, CRAT, DENND10, DYRK1A, EOLA2, FGD2, FPR1, GABARAPL1, GCNT3, GJA5, GPRIN1, IDH3G, IFFO2, KMT5A, MME, MRPL34, PLVAP, RASSF7, RBM3, SMG1, VPS8
Column: 41540_2019_90_MOESM4_ESM.xlsx-BRCA_GeneSets-Unnamed_398
Caption: of the data, the clusters of co-expression (subsequently referred to as modules, Supplemental Table **2**)  Supplemental Table 2

Genes (17): CPN1, CREB3L1, CYB5A, FGL2, FPR3, GFOD1, GJB2, GPSM2, IFI27L1, IFNAR2, KNL1, MMP23B, MRPL54, PLXNA4, RBBP6, RC3H1, VPS13D
Column: 41540_2019_90_MOESM4_ESM.xlsx-BRCA_GeneSets-Unnamed_399
Caption: of the data, the clusters of co-expression (subsequently referred to as modules, Supplemental Table **2**)  Supplemental Table 2

Genes (19): CIAO2A, CPN2, CR1, CREB3L4, CYB5D1, FGR, FTL, GABRB2, GJB3, GPT2, IFNGR1, IFNL2, KNSTRN, MMRN1, MRPS12, PLXND1, RC3H2, SNAPC1, WDR6
Column: 41540_2019_90_MOESM4_ESM.xlsx-BRCA_GeneSets-Unnamed_400
Caption: of the data, the clusters of co-expression (subsequently referred to as modules, Supplemental Table **2**)  Supplemental Table 2

Genes (19): CPNE4, CRB1, CRIP1, CYB5D2, ECD, FUCA1, GADD45A, GJB5, GJC2, GRB14, IFNGR2, IGFBPL1, KNTC1, MMRN2, MRPS18A, PNMA2, REL, TSLIG3A, WDR27
Column: 41540_2019_90_MOESM4_ESM.xlsx-BRCA_GeneSets-Unnamed_401
Caption: of the data, the clusters of co-expression (subsequently referred to as modules, Supplemental Table **2**)  Supplemental Table 2

Genes (19): CPNE6, CRHBP, CRIP2, CYB5R1, EDEM1, FXYD5, GADD45B, GJB6, GLI2, IGF2BP2, IGSF11, KPNA2, MOCS1, MRPS18B, POPDC2, RAMAC, RBM6, RFX4, WDR82
Column: 41540_2019_90_MOESM4_ESM.xlsx-BRCA_GeneSets-Unnamed_402
Caption: of the data, the clusters of co-expression (subsequently referred to as modules, Supplemental Table **2**)  Supplemental Table 2

Genes (18): CPNE7, CRISP1, CYB5R5, EDRF1, FAM114A2, FYB1, GALNT1, GLIPR1, GLIPR2, GSTA4, IGF2BP3, ILF3, KREMEN2, MOGAT1, MTCH1, PPARG, RBM15B, RGPD2
Column: 41540_2019_90_MOESM4_ESM.xlsx-BRCA_GeneSets-Unnamed_403
Caption: of the data, the clusters of co-expression (subsequently referred to as modules, Supplemental Table **2**)  Supplemental Table 2

Genes (19): CPS1, CRISP2, CRLF2, CYB561, EEA1, FAM117B, FLT3LG, FYN, GALNT5, GLIS1, GLYATL2, IGFL1, KRTAP2-3, MRAP, MYDGF, PPP1R1A, RBM19, RHOH, YLPM1
Column: 41540_2019_90_MOESM4_ESM.xlsx-BRCA_GeneSets-Unnamed_404
Caption: of the data, the clusters of co-expression (subsequently referred to as modules, Supplemental Table **2**)  Supplemental Table 2

Genes (18): CRISP3, CRMP1, EEF1AKMT2, FLVCR2, GAB3, GALNT10, GLIS2, GNA15, IL1R2, INPPL1, L1CAM, MYH6, PABIR1, PPP1R3A, RBM25, RICTOR, SNURF, YTHDC1
Column: 41540_2019_90_MOESM4_ESM.xlsx-BRCA_GeneSets-Unnamed_405
Caption: of the data, the clusters of co-expression (subsequently referred to as modules, Supplemental Table **2**)  Supplemental Table 2

Genes (18): CR1, CRNN, CYBRD1, EFCAB7, FMN2, GAL3ST4, GLIS3, GNAI1, IL1RAP, INSL6, L2HGDH, MUSTN1, MYO9B, PABIR2, PPP1R12B, RBM33, RIOK3, ZBED5
Column: 41540_2019_90_MOESM4_ESM.xlsx-BRCA_GeneSets-Unnamed_406
Caption: of the data, the clusters of co-expression (subsequently referred to as modules, Supplemental Table **2**)  Supplemental Table 2

Genes (17): CRB1, CRP, CYP2B6, EFL1, FMNL1, GALM, GLT8D2, GPAT3, HYCC2, IL36R, INTS1, LAPTM4B, NAA10, PRDM11, RBM39, RNPC3, ZBTB7A
Column: 41540_2019_90_MOESM4_ESM.xlsx-BRCA_GeneSets-Unnamed_407
Caption: of the data, the clusters of co-expression (subsequently referred to as modules, Supplemental Table **2**)  Supplemental Table 2

Genes (20): CRHBP, CROT, CRTC1, EHHADH, FAM149B1, FMNL3, GALNT12, GAREM2, GNG12, GPC2, H2AZ2, IL6, IPO13, LARP4B, MYCBP2, NACC1, PRDM12, RDH13, RPAP2, ZBTB40
Column: 41540_2019_90_MOESM4_ESM.xlsx-BRCA_GeneSets-Unnamed_408
Caption: of the data, the clusters of co-expression (subsequently referred to as modules, Supplemental Table **2**)  Supplemental Table 2

Genes (20): CRHR1, CRX, CYP2B6, EID1, FAM161A, FNBP1, GAPT, GAS1, GOLIM4, GPM6B, H2AX, IL12A, IQSEC2, LGALSL, MYCT1, NADSYN1, PRDM16, RERE, SOX3, ZC3H4
Column: 41540_2019_90_MOESM4_ESM.xlsx-BRCA_GeneSets-Unnamed_409
Caption: of the data, the clusters of co-expression (subsequently referred to as modules, Supplemental Table **2**)  Supplemental Table 2

Genes (20): CRISP1, CRYAA, CSAD, CYP2E1, EIF1AX, FAM162A, FOLR2, GAS6, GPC6, GPR63, H2AZ1, IL12RB2, IRAK1, LHX2, MYOC, NAT14, PREX2, REST, SOX6, ZDHHC17
Column: 41540_2019_90_MOESM4_ESM.xlsx-BRCA_GeneSets-Unnamed_410
Caption: of the data, the clusters of co-expression (subsequently referred to as modules, Supplemental Table **2**)  Supplemental Table 2

Genes (20): ARB2A, CRLF2, CRYBA4, CSRNP2, CYP4B1, EIF1B, FOXN2, GAS7, GBGT1, GPR68, GPR87, HARBI1, IL17RD, IRF2BP1, LIG1, NCBP2AS2, PRG4, REV1, SPATA1, ZFC3H1
Column: 41540_2019_90_MOESM4_ESM.xlsx-BRCA_GeneSets-Unnamed_411
Caption: of the data, the clusters of co-expression (subsequently referred to as modules, Supplemental Table **2**)  Supplemental Table 2

Genes (21): CRMP1, CRYGA, CST6, CYP4F8, EIF2A, FAM174A, FOXP3, GBP1, GFPT2, GPR157, GPR176, HASPIN, IL22RA2, IRGQ, LIN9, MYOM1, NCDN, PROS1, RFT1, SCAF11, ZFYVE1
Column: 41540_2019_90_MOESM4_ESM.xlsx-BRCA_GeneSets-Unnamed_412
Caption: of the data, the clusters of co-expression (subsequently referred to as modules, Supplemental Table **2**)  Supplemental Table 2

Genes (20): CRNN, CRYGC, CST9, CYP4F11, EIF2AK3, FAM199X, FPR1, GBP2, GGT5, GPRC5B, GPX8, HAUS8, IL27RA, ISL2, LIN28B, MYOM2, NCLN, PTGFR, RFX1, ZFYVE26
Column: 41540_2019_90_MOESM4_ESM.xlsx-BRCA_GeneSets-Unnamed_413
Caption: of the data, the clusters of co-expression (subsequently referred to as modules, Supplemental Table **2**)  Supplemental Table 2

Genes (18): CRP, CRYGD, CST9L, CYP4F22, EIF2B1, FAM204A, FPR3, GBP4, GJA1, GPX7, GRAMD2B, HDLBP, ISOC2, LIN54, NCOR2, PTGIS, RHOA, ZFYVE28
Column: 41540_2019_90_MOESM4_ESM.xlsx-BRCA_GeneSets-Unnamed_414
Caption: of the data, the clusters of co-expression (subsequently referred to as modules, Supplemental Table **2**)  Supplemental Table 2

Genes (20): CRTC1, CRYM, CSTL1, EIF3A, FTL, GBP5, GJA5, GRAMD2A, GREM1, HELLS, INTS6L, ISY1-RAB43, NAALAD2, NCS1, PRXL2A, PTPRB, RIMKLB, SECISBP2, SPN, ZHX2
Column: 41540_2019_90_MOESM4_ESM.xlsx-BRCA_GeneSets-Unnamed_415
Caption: of the data, the clusters of co-expression (subsequently referred to as modules, Supplemental Table **2**)  Supplemental Table 2

Genes (19): CRX, CSF2, CTBP1, EIF3I, FAM219B, FUCA1, GCH1, GJB2, GRB10, GRP, HENMT1, INVS, ITPR3, NAP1L2, NDUFA3, PTPRM, SEMA3E, SPTB, ZNF33B
Column: 41540_2019_90_MOESM4_ESM.xlsx-BRCA_GeneSets-Unnamed_416
Caption: of the data, the clusters of co-expression (subsequently referred to as modules, Supplemental Table **2**)  Supplemental Table 2

Genes (19): CRYAA, CSF3, CTC1, CYP4X1, EIF3J, FAM221A, FUOM, GCSAM, GRHL1, GSTM5, IRX1, JAGN1, LMBR1, NAP1L5, PYGM, RNF123, SESTD1, SRRM2, ZNF114
Column: 41540_2019_90_MOESM4_ESM.xlsx-BRCA_GeneSets-Unnamed_417
Caption: of the data, the clusters of co-expression (subsequently referred to as modules, Supplemental Table **2**)  Supplemental Table 2

Genes (18): CRYBA4, CTDSPL, CYP4Z1, EIF3M, FXYD5, GFI1, GJC2, GSDMC, GULP1, HES6, IRX4, JDP2, LMNB1, NATD1, NDUFA11, RAB3C, SF3B1, ZNF132
Column: 41540_2019_90_MOESM4_ESM.xlsx-BRCA_GeneSets-Unnamed_418
Caption: of the data, the clusters of co-expression (subsequently referred to as modules, Supplemental Table **2**)  Supplemental Table 2

Genes (19): CRYGA, CSH2, CTNND2, EIF4E, FYB1, GHRL, GLI2, GSPT2, GXYLT2, H1-5, ITGA6, JOSD2, LMNB2, NAV3, NDUFA13, RAMP2, RRP9, SH2B2, ZNF219
Column: 41540_2019_90_MOESM4_ESM.xlsx-BRCA_GeneSets-Unnamed_419
Caption: of the data, the clusters of co-expression (subsequently referred to as modules, Supplemental Table **2**)  Supplemental Table 2

Genes (21): COXFA4L2, CRYGC, CSHL1, CTPS2, CYP21A2, EIF4E3, FAN1, FYN, GIMAP2, GLIPR1, GSTP1, H3C11, H6PD, ITGA9, JUND, LMO1, NDUFB7, RAMP3, RSRP1, SLC14A1, ZNF333
Column: 41540_2019_90_MOESM4_ESM.xlsx-BRCA_GeneSets-Unnamed_420
Caption: of the data, the clusters of co-expression (subsequently referred to as modules, Supplemental Table **2**)  Supplemental Table 2

Genes (18): CRYGD, CSN1S1, CTSF, DACH1, EIF4G2, GAB3, GLIS1, H4C1, ITGB1BP1, KAZN, NDUFB11, NEURL1B, QTMAN, RAPGEF3, RUFY2, SLC16A9, STON1-GTF2A1L, ZNF354A
Column: 41540_2019_90_MOESM4_ESM.xlsx-BRCA_GeneSets-Unnamed_421
Caption: of the data, the clusters of co-expression (subsequently referred to as modules, Supplemental Table **2**)  Supplemental Table 2

Genes (19): CRYM, CSN2, CTXN1, DAGLA, ELL3, FANCL, GAL3ST4, GIT2, GLIS2, GTF3C2, ITGB4, KCNC2, NDUFS7, NIM1K, RAPGEF5, RUFY3, SLC17A2, STX17, ZNF354B
Column: 41540_2019_90_MOESM4_ESM.xlsx-BRCA_GeneSets-Unnamed_422
Caption: of the data, the clusters of co-expression (subsequently referred to as modules, Supplemental Table **2**)  Supplemental Table 2

Genes (19): CSF2, CSN3, CUEDC1, DALRD3, ELMOD2, FAR1, GALM, GJD3, GLIS3, HAPLN1, ITGB8, KCNH2, MACROH2A2, NDUFV3, NLGN1, RASIP1, S100PBP, SLC22A3, ZNF518A
Column: 41540_2019_90_MOESM4_ESM.xlsx-BRCA_GeneSets-Unnamed_423
Caption: of the data, the clusters of co-expression (subsequently referred to as modules, Supplemental Table **2**)  Supplemental Table 2

Genes (18): CSF3, CUEDC2, DBNDD2, ELOVL6, FASTKD1, GALNT12, GLRX, GLS, H3-4, HAS2, ITM2C, KCNV1, NELFE, NMNAT2, RASL12, SACM1L, SLC25A36, ZNF540
Column: 41540_2019_90_MOESM4_ESM.xlsx-BRCA_GeneSets-Unnamed_424
Caption: of the data, the clusters of co-expression (subsequently referred to as modules, Supplemental Table **2**)  Supplemental Table 2

Paper: PMC6459838 (part 7 of 35)
